Paper: PMC9910704
Source: Rummagene, which extracts columns of genes from supplementary tables. Genes are given as human symbols even where the study used another organism, and not in the table's order.

Column: pone.0278083.s005.docx-0-Gene
Caption: (K1622, Thermo Fisher Scientific, USA. Primers and probes were designed by Primer3 program (https://bioinfo.ut.ee/primer3-0.4.0/) (**S1 Table**)  Primers and probe sequences for estimation expression levels of the studied genes.(DOCX)  Click here for additional data file
Genes (7): ACTB ANXA2 CD36 LDLR LRP6 PPARG STAB1

Column: pone.0278083.s010.docx-0-Genes
Caption: pronounce decrease of LDL level in non-survivors over time, as well as in controls (**S6 Table**)  mRNA levels of the studied genes in PBMCs of patients with severe COVID-19 with Delta variant and in the control group.(DOCX)  Click here for additional data file
Genes (6): ANXA2 CD36 LDLR LRP6 PPARG STAB1
